Source: Rummagene, which extracts columns of genes from supplementary tables. Genes are given as human symbols even where the study used another organism, and not in the table's order.

Genes (5): FLG, FRG1, MUC20, MUC6, PRUNE2
Column: fonc-10-566365.nxml--The_name_of_the_primer
Caption: above clinical surgical excision tissues. The primer sequences of the genes are listed in **Table 1**  Primer sequences of qRT-PCR of genesFLGReverseFRG1MUC20MUC6PRUNE2ACTING

Paper: PMC7821393
